Paper: PMC4542442
Source: Rummagene, which extracts columns of genes from supplementary tables. Genes are given as human symbols even where the study used another organism, and not in the table's order.

Column: db141627.nxml--Gene
Caption: dye (Molecular Probes, Eugene, OR) with an annealing temperature at 60°C and gene-specific primers (**Table 1**)  Sequences for real-time PCR primers18S rRNALPLFASNGPAT1GPAT2GPAT3GPAT4SIRT1VLDLrCD36FABP3FABPpm
Genes (10): CD36, FABP3, FASN, GOT2, GPAM, GPAT2, GPAT3, GPAT4, LPL, SIRT1
